Gene lists read by software from the paper's tables and supplementary files (Rummagene). Names were converted to human gene symbols, whatever the organism studied; row order is not kept.

Genes (8): CDHR2, EPHB1, MUC6, OXT, PHOSPHO1, RETREG1, SKAP1, STC2
Column: 12920_2021_Article_957.nxml--Gene
Caption: been verified to be closely associated with the occurrence and development of HCC. Table **4**  Some genes and their dysfunctions from the interactions of selected feature subsets of different methodsSKAP1EPHB1STC2CDHR2FAM134BMUC6PHOSPHO1OXT

Paper: PMC8386074
